Paper: PMC9437808
Gene lists read by software from the paper's tables and supplementary files (Rummagene). Names were converted to human gene symbols, whatever the organism studied; row order is not kept.

Column: mmc5.xlsx-Upstream_regulators-IPA_Upstream_regulator_analysis_genes_that_were_downregulated_in_the_cf-mRNA_of_AZD_treated_group_at_2-hour_post_LPS_time_point_were_used_as_inputs
Genes (457): EYA4, KLF7, MYH6, RPS6KB1, BRCA1, NFKB1, PMP22, TBX5, PRL, CCN1, TAC1, IL12A, P2RY12, VIP, DNASE2, LMO1, ZC3HAV1, FCER1G, BCL11A, IVNS1ABP, IFI16, ITGB2, EP300, IKZF1, IRF8, DOCK8, UCP1, TBK1, TYK2, HRH3, DLX4, SCARA3, RNF216, PDK2, JUP, IKBKB, IRF9, DCLK1, TNFRSF8, ZNF496, MARK2, PARP1, PAF1, PLK4, TAF4, IFNLR1, PDE4B, MET, MAPK9, NSD1, STAT6, ADAM10, IL6, PTPN22, CD209, TNFAIP2, SYK, BAX, IL4, REL, HBG1, IRF1, NFATC2, TNFSF11, RND3, MAP3K8, HDAC3, SMYD5, TREM1, SPARC, FADD, IFNA6, GPX1, CST3, HNRNPC, FZD9, TERT, IFNA21, LNX2, IL10RA, IFNL2, TLR8, NKX2-3, SASH1, PPIF, STAT2, TGM2, PRF1, IKBKE, MYC, IFNAR1, ADAM8, GPS2, MBTD1, NOTCH1, IFNB1, ING4, BCL10, TRIM63, TNNI3, SRC, RARB, RXFP2, IFNE, CXCL12, ID1, ZNF395, IL27RA, GAS2L3, SNCA, TET2, SOCS3, IL1RN, USP21, TNFSF10, TLR9, IFNA4, CEBPG, TCF4, TLR3, NCOA2, DEPTOR, UBE2L6, EGR3, NCR3, OSMR, PROCR, TIAL1, TLR7, RNASEL, BCR, MED14, S100A9, FEM1A, STAT1, HSPA5, S100A8, NR1H2, CXCL10, ORC2, IFNA7, PRKCA, MSC, LCN2, PRDM5, IRF2, IFNA5, MAFF, CLEC2A, PLK1, RDH8, TNFRSF12A, NCR1, CXCL3, LAMA5, PLK2, RICTOR, ROBO3, HNRNPAB, CLEC7A, CAMP, RNASEH2A, RNASEH2B, IFNW1, FCER2, EIF4EBP2, GATA3, STING1, IRF3, IL1B, HDAC11, MRC1, FCGR2B, CSF1, RABGEF1, IFNA16, MOG, ULBP1, PPP4C, RECQL4, C3, NRAS, SERPINE2, TIRAP, INSIG1, CORT, RB1CC1, LILRB4, EPHX2, EIF4B, MMP2, ASCL2, SQSTM1, CCR5, MOGAT1, CALCA, WDTC1, CLEC4E, FTH1, CCL21, ARF6, MMP8, DLK1, CASP8, ACKR2, NCSTN, PARP14, PIK3R1, SETD7, EIF4EBP1, SAMHD1, MIB1, FLT4, TMPRSS2, MAPKAP1, GATA5, TAL1, TRAF3, IL18R1, TANK, PTPN1, OLIG2, PTPRE, IFNA10, LECT2, SUMO1, SCD, ORMDL3, B4GALT5, STAT4, TBL1X, LDLR, PML, TIA1, MKNK2, IL33, CNOT7, RNASE2, MVP, APP, SFTPA1, TP53, IFNGR1, F2RL1, CCL2, NEK6, IFNAR2, AGER, SRPK1, FYN, NSD2, NEK7, TNFSF12, BCOR, USP18, KRAS, DICER1, TICAM2, MAPK14, G3BP1, ABCA4, LBP, ZNF106, SCARA5, SLC9A3, MAP2K3, MMP13, IL3, OSTM1, ITGAX, TLR2, HNRNPU, RPL19, EZH2, LYN, HBB, TICAM1, ARHGAP21, IL10, MUC1, CSF3, MGAT3, IL37, NR3C1, PIM2, PTGER4, NR1H3, TRAF3IP2, IKZF3, BTK, CBX2, VASH2, IL32, IFIT1, H3C14, IFNA8, TLR4, ISG15, FLI1, CLEC4M, ID3, CCL19, NOS2, SPRY4, MAP3K7, VIPR1, TRIM24, SLC19A1, GATA2, IRF7, RAX, IL31RA, CD27, ICAM1, TIFA, COLEC12, NBEAL2, TAP1, MYBPC3, PRKD1, UNC93B1, MAVS, NFKBIA, C3AR1, TNFRSF4, BAK1, CD40LG, CYP2C9, PARP9, MAP2K6, HDAC8, IL17A, MSR1, IRF5, ULBP2, CD14, HNRNPD, GLI2, IFNG, SLC5A5, FOXN2, TAB1, IFNK, DCTN4, RIGI, UBE2I, PIK3R2, NLRP3, TBL1XR1, IL24, CCL3L3, KAT2B, IFNA14, IL36R, IFNL3, RUBCN, PSEN1, ZC3H14, PPT1, CDKN2A, DYSF, JAK1, KDM1A, TRIM38, KRT17, IRF4, SPI1, BCL6, CCR2, POFUT1, CDK19, ANG, IFIH1, PDK4, CNTF, SLC15A4, SATB1, TRIM8, MSGN1, LMO2, DDB2, HMGB1, LIF, SAMSN1, FOXO1, IL15, SOAT1, PSEN2, STAT3, CHUK, IL6ST, IL12B, CGAS, MRGPRX2, KLF2, SAA1, IFNA17, IRAK4, IL27, SHARPIN, RNASE1, FFAR3, SMAD3, TREX1, RPS6KB2, RECQL, ID2, SOCS1, TCF3, MAPK1, ATP8A2, PPP2CA, MAPKAPK2, KDM6B, EBF1, RELA, EIF3A, TRAF2, MLST8, SGPL1, CD244, PTPRJ, SIRT1, AIMP1, PIK3AP1, DUSP1, ZBP1, HLTF, PLAAT4, UBA7, RGS10, IFNL4, IFNL1, VSIR, POLDIP3, EIF2AK2, GATA4, KLRB1, ATXN3, CXCL2, RAP1B, TRIM21, IFNA2, CRKL, ARL5B, CREBBP, TNF, MYD88, IL21, ADGRV1, IKBKG, CD28, SP110, WT1, PRKCD, SUMO3, TNK1

Column: mmc3.xlsx-IPA_Upstream_regulators-IPA_Upstream_regulator_analysis_Up_regulated_genes_following_LPS_treatment
Genes (1978): MB, S100A8, EPHX2, ABCC9, RPS6KA5, MAPT, KMT2A, MAP2K6, PROK2, MXD4, FBXL12, TSC22D3, P2RY2, AFP, MED6, FRAT1, DOT1L, CLPX, CHUK, CXCL2, FGF9, USP20, GALR2, IL16, ARF6, PLEKHM1, THRB, CNP, UBE2K, GAD1, SPP1, STX4, KLF6, IL1R2, CGAS, BMI1, PELP1, P2RY4, MCOLN2, IL3, B4GALT6, MAML1, ACTL6A, NPS, NUCLEOLIN, STAT3, PLK4, TXN, MT-ND2, IKBKG, AR, TYROBP, CCL7, NR1I2, DEPTOR, PBRM1, COLEC12, MAGEA4, GJA1, SIM1, G6PC3, LPA, IL10RA, RBM5, FGG, RHO, BCL2A1, KDR, ESRRB, CRY2, PELI1, CSF2, PPP2R5C, CD40, A2M, GPER1, DGKE, RACK1, PPT1, POU5F1, BMP4, CCL11, HMGN2, CSF3R, ORAI1, LPAR5, CDC73, ANXA1, APLN, CHD4, TARDBP, CAV1, PROK1, KLK4, IL1A, PLA2G2F, GRP, B3GNT2, SMARCA4, VLDLR, FANCC, PDX1, TLR3, ATF6, FABP5, RABL6, TGFBR2, ABL1, IGFBP7, PRKCE, ABCA1, GALP, CDKN1B, ALOX5, RRP1B, PTTG1, TCF20, NFATC2, F12, CRTAP, HDAC3, AHCY, NCOA3, KCNK2, MDM2, IVNS1ABP, RAPGEF1, SERPIND1, MUC2, PSMB9, ABCB4, PELI3, TNFRSF6B, NCF2, CAT, CDCA7L, NDRG1, ZMPSTE24, SCARB1, ACTN4, PPP2R5A, ACKR1, NLRP1, FUT7, IFNW1, IL3RA, TRPV4, FANK1, RALA, CDK1, CCR4, NOSIP, INPP5D, IBTK, PRKAG3, FBXO42, GADD45A, MRC1, EIF5A, C1QTNF12, IRAK3, MUC1, MFN2, SRSF2, TIGAR, TXNIP, MRTFB, CRY1, NFKB2, MAPK8, IRS2, CD70, INHBA, PSMD10, MICU1, PDK4, TRADD, EYA4, VASP, SMYD5, RARA, MAP2K7, BRIP1, POU2F2, FBXO32, KRT17, NFIL3, CAMP, PCLAF, AMBP, INHBE, SP1, CX3CR1, DGCR8, FBXL5, PTMA, PIAS4, FLT4, RARG, RND3, CD44, CDX1, MYBPC3, EIF3I, SMARCA1, MTTP, S100B, DAB2IP, RPL15, ALB, CREB1, CYP2C8, BMPR2, ACVR2A, LRP6, AGTR1, PDE6B, HOXC8, ACVR1B, FADD, FAAH, NPM1, EPN3, ITGAV, SIRT4, SOX1, VCAN, CR2, MEF2C, MKNK1, IRF2, HOXA5, SOX4, KNG1, CD300LD, MDGA2, TLX1, PHF8, C6, MEIS1, TBL1X, DYNLL1, IGF1, CLU, ITK, GLI2, MMP14, IRF8, PEX14, TRPA1, TLR2, VTN, IL17RA, ANGPT1, GNAI3, CALCA, TRAF2, RSF1, TFAP2C, SP3, BMPR1A, RC3H1, PRL, TCIM, RIPK1, LEPR, IFNAR2, KIF3A, ZNF148, TRPM2, TOPBP1, ALOX15, RELB, PPY, SELPLG, ARIH2, SAFB, DYRK1A, CD80, HSPD1, DCAF1, PTGS1, BTG2, STAT2, NRF1, KEAP1, PTGER1, WDR13, VCP, CCR6, HLX, ASAH1, PIM3, CXCL3, OSM, TBP, IRF1, CYBB, CASP8, CPEB2, PHB2, PRDX1, PCM1, SERPINA4, RGCC, RASSF1, HCAR2, IL1RAP, RAB5B, ADCYAP1, WASHC1, MLX, MXD1, EDN1, PIK3R2, MAP3K7, IL18R1, GRN, UPF2, CHRM1, PLCG2, BSG, RNF17, UTP18, IRF3, ZC3H12A, FGF14, C9, IL22RA1, IL1R1, NR1H4, FOXG1, MAPK1, RUBCN, TBXA2R, IL17RB, GPX1, TNFRSF18, ZYX, TP73, IL31, CSF3, IL5, PTPRJ, PIK3CA, BLVRA, SLC7A11, WRN, NCR2, EPO, COPS5, CBX4, ERBB4, STAMBP, SOX11, ITGA9, DIABLO, CYP2E1, ERBIN, LECT2, TRAF3, PTGES, SULT2B1, SBDS, EHD4, SIN3A, SLC16A2, GPNMB, NCAM1, TEK, CXCL10, FOS, IL7, STIM1, LBH, EMD, SCARA5, NUCB2, PRKCI, PCYT1A, NLRX1, MTDH, RB1CC1, ELK3, ERC1, DDX17, ARG1, GPC1, IL4R, PRKAA2, GLI1, PTGES2, LAMA3, GLI3, PLAUR, TGFB3, PRDM1, CEBPA, MAT1A, CACNA1A, EIF4B, SASH1, MLST8, ZBTB33, PDCD1, PTK2B, LIF, SP100, FGFR2, PGAM1, AATF, ANKRD17, MYC, AEBP1, CXCR2, GLIS2, RIPK2, NFKBIA, CXCL8, ANKRD42, PRNP, COL4A2, NCSTN, FUS, ZSCAN1, RET, E2F3, SIGIRR, MYOG, YAP1, HTR7, NLRC5, JUNB, RAMAC, ABCD1, RPS6KA3, GPSM3, CXCR4, NGFR, FOXM1, INSIG1, IL19, RPS14, GNPAT, APC, HSPA6, PTGDR, RTKN, PIN1, ADAR, POMC, TLR5, HOOK3, GABRG2, LDLR, RORC, FABP4, EZR, NTN1, PRSS2, CYP27B1, SIGLEC7, C5AR1, CLEC4M, TYMS, SIGLEC9, IL15, RCOR1, TNC, PLAT, RETN, GPD1, HTT, SARM1, CTNNB1, PI4K2A, IFNA8, PLP1, POR, TRIM38, ERN1, TET2, SDC1, PPARD, SMURF2, CUX1, H2AZ1, RASSF10, NFIX, PSMB8, AURKA, IL2, ARNT2, CDK9, SUCNR1, C5, RANBP10, ZBTB16, DDR1, NRG1, PPRC1, RHOA, SLC1A1, L1CAM, HAVCR2, AKT2, PLA2G4A, PPP3CA, NEDD9, AGT, CSF1, NR4A1, IL17C, KLF4, BMP6, ITGAM, F2RL1, FGF19, FOSB, CEBPD, CEBPE, VIP, MAP3K8, UBR5, PTAFR, TWIST1, RB1, SELE, IMPACT, B4GALNT1, CLOCK, IL27RA, IL12B, LAMA5, NOS2, SUMO1, TEC, MAPK12, IL9, ADRA1A, RHOB, FBXO3, ESR1, RPS25, ELAC2, UGCG, PRKN, SMARCB1, POLD4, BTNL2, ADORA3, ZBTB14, GHR, ATF7, BMP10, ATG5, ATIC, PPP2CA, PTPA, MAPK14, TNFRSF25, IL11, APOE, MST1, UNC5B, RUNX1, MMP2, IFNE, RPS6KB2, MAZ, FLT3, ARHGAP21, ARRB1, EDN2, FOXL2, TAPBP, TRH, BMP7, CCL22, HDAC11, FGF2, PRKCD, AKT1, TAF4, IFIT1, SPDEF, LTBR, C5AR2, IL36A, TLR7, MYRF, IFNA21, ZC3H14, FKBPL, NOTCH3, ADIPOQ, P2RY1, PTHLH, PLAGL1, RPS6KA2, MLXIP, SMOC2, APOA4, PTPRT, CD69, KCNN4, EPCAM, DUSP1, AURKB, TRIM28, SMAD1, FGFR3, TIRAP, IFI30, GADD45B, SERPINF1, ATF4, ZNF451, CD163, EPSTI1, IFNL4, CTBP1, TRIM33, CST3, SFTPD, ITGB3, IFNGR1, BACH2, NDUFS1, SPHK1, E2F1, MYBL2, FGB, NR1H3, ELANE, NCOR2, ARRB2, ZBP1, SERPINE2, COL18A1, HRAS, BSCL2, NUP107, NELFB, SUMO3, VIPR1, DDB1, NCOA1, GAL, ZNF281, EPGN, EPHA2, RAB7A, ATF3, UCP2, BCAR1, LILRB3, BORCS8-MEF2B, TBX5, NLRP2, PRDX2, CDK2, PRKCZ, SQSTM1, SAFB2, NPVF, BAG6, NFE2, TGFB1I1, IL13, STAM, PLD1, WNT16, PPARGC1A, NOG, GAB1, RARRES2, IFNA10, ECSIT, NR1D1, PKD2, BAG1, NASP, COL1A1, FXYD1, HNRNPD, EIF4EBP2, PPP1R15A, PRDM16, SPI1, CAVIN1, CBX5, CELF1, CHEK2, IL2RG, KLK5, GNB1, PROCR, PTBP1, PTK2, MAPK3, KIF11, IFNA2, BDNF, ZNF197, GNL2, APOA1, NEK6, THPO, TRIM71, EHF, LTB4R, FEM1A, NKX2-1, CSK, TCL1A, GPR183, MARK2, LMNA, KDM2B, FH, VEGFB, TFAP2A, HIF3A, HOMER3, RAC2, TLE1, IFNAR1, SNAI1, BCL3, IRF9, TIMP3, JAK2, STMN1, CGGBP1, LY6K, MRTFA, GTF2I, GDF2, GPS2, TSC2, CLCN5, POU4F3, ADAM10, NQO1, CHADL, NCF1, KLF1, NELFCD, PTPN2, DNAJB4, SNW1, HOXB4, PTPN1, SYK, ADAM12, PRKD1, TGFB2, FCER2, SLC52A1, OLFM4, SPIB, ELF4, MAPK11, ASCL2, TSLP, LCN2, ISG15, FYN, CD200, CSF2RB, CCN2, SSRP1, SH3KBP1, IL37, NFAT5, RBMS1, GFI1, ACVR2B, ST14, PDCD4, HELLS, PPP1R1B, GLIPR1, NFYA, AZGP1, UCN, FBXO25, IPMK, RARB, CCNA2, CFL1, IL6R, STUB1, JAK3, REL, NR2E1, NCK1, CTSS, CXCL1, SUPT16H, ATG16L1, AQP7, RGS10, CAMK4, ADORA2A, BNIP3L, LUC7L3, CNOT7, XRCC5, IL11RA, MTA2, RETNLB, FOXO4, PDGFB, PAF1, ARHGEF28, CD47, RPL11, NFKBIZ, COCH, CD5L, SALL2, RNASEH2B, IL4, TNFSF14, HAND2, TFDP1, IL21, NPC2, DAXX, PNPT1, ATG7, ITGA5, TNFSF13, TNFAIP2, SMC3, CSF1R, SH2B3, XIAP, EGLN3, NUPR1, CBR1, DHODH, MIF, APOC3, PLA2G2D, RLIM, SCN7A, BRD4, TREX1, PGF, SFTPA1, DACH1, EIF4E, MED7, RBMS3, PHLPP1, ERO1A, GFI1B, MAP3K14, LY6E, PIK3CG, CAPN3, TNFRSF9, FAT1, PMM2, N4BP1, KRAS, SRD5A1, SIAH1, GAP43, TNFRSF1A, SNCA, CTSB, COL1A2, ADRA1D, PROC, MYD88, FLT3LG, AREG, TREM1, ATM, MYADM, NTRK2, HMGCR, NOD1, MAGED1, USF2, RUVBL1, CITED2, BANF1, ADGRF5, NCR1, BTK, TICAM1, CARD8, BAP1, ELAVL1, DICER1, MAP2K1, FOSL1, CARD9, MACROH2A1, IFNA16, CCT5, CRKL, PPP5C, PTGS2, SH3GLB1, HIF1A, STING1, MAPKAP1, ZNF106, WNT3, GHRHR, TLR9, SMPD3, IL32, RPS20, IFNL1, KIDINS220, GRB10, UBA7, JAG2, MED14, P2RX7, EGFR, PSEN1, MAP2K3, ENO1, TOR2A, IRS1, AKR1B1, DCTN4, ELK4, LBP, PDE4B, NOTCH1, ADORA2B, LATS2, CYB5R4, C7, STK11, TBK1, RTN4R, TNFSF13B, NDFIP1, PPP3CB, DUSP2, ZFYVE16, PTPRC, CTLA4, SIGLEC11, IL31RA, SRC, KAT5, DHX8, BATF2, VDR, MMP10, NR3C2, EBF1, ELL, EGR3, SAA1, FSTL1, FAM3B, UBE3A, CFB, IFNK, ELK1, OVGP1, IFNA4, RNASEH2A, ACVR1C, PADI2, CTSC, SOCS6, HDAC1, ASH1L, ADM, IL27, TBX2, IKZF2, IGF2, IL9R, LEF1, MYF5, BMX, LTA, IFIH1, ING1, RBPJ, NRAS, SLC9A3, SH2B2, SOAT1, DDX5, EIF4G2, TGFB1, ERF, H1-6, HADHA, CYP2J2, NLRP3, PLAU, BCAP31, JDP2, ADRB3, CA4, CXXC1, KLKB1, CHRNA3, IL36R, PON1, PLSCR1, SATB1, RPTOR, MEN1, EPOR, DDB2, SOCS3, TH, CFTR, CHRM3, GPR84, NFE2L2, AMD1, SLC16A3, USF1, CCK, PPIF, NUMBL, PRDM5, CCL5, GCLM, ADA, KHDRBS2, TCF3, FGFR4, ADIPOR1, FCER1G, RPA2, SCARA3, BCL10, OGT, E2F6, TNIP1, CSF2RA, HDC, PKM, ID2, COMMD1, SHH, TNK1, HSPA9, RPL19, MUC16, ADRA1B, SENP6, FANCD2, IL26, ACVR1, RNF7, SOX3, MED1, PPP2R3A, NSD2, TEAD4, CDKN2A, DEK, PTPN11, TREM2, TMEM139, POU2F1, CASP3, RIGI, F2RL3, NCK2, CCL2, ABCA4, ICAM1, RNF11, PTGER2, GAS2L3, S1PR2, OLR1, EIF2AK4, CENPX, HSP90AB1, CD86, CXCR3, PNPLA8, FURIN, NFYB, ADRM1, ORMDL3, EIF2S1, E2F4, NR5A2, PYCARD, CCR1, USP42, STAT1, FASLG, TNFSF11, PSMB10, DYNLRB1, CLEC4E, F3, C1QA, FCGR2A, SETD2, ADAMTS5, FLT1, DUSP14, CARM1, NR1I3, HPSE, YBX3, VRK2, CLIC1, CDK5R1, KRIT1, STAT5A, TAB2, RAF1, PDK2, PRDM2, NCOR1, SH3GLB2, CTSK, SRD5A2, ZNF184, BAK1, TAL1, MERTK, SLC9A9, ERBB3, USP2, BCOR, TP63, GNA12, CRH, TICAM2, GNRH1, PIAS3, PTPRR, ALOX12, ZBTB7A, P2RY6, SERPINE1, KLRB1, SLC29A1, WWTR1, PDPK1, MAPK13, H3C14, AURKAIP1, GPR4, NPC1, NEK7, YBX1, HDAC2, CASP1, CDK8, CHEK1, OGG1, LCK, DDX24, GRAP, PDLIM2, RPS6KB1, MYSM1, SRF, CES1, EP400, IRAK4, MED21, TRPM3, SMAD5, MAPK9, BRCA1, ING4, NQO2, LEP, FBXL17, HSF2, IL2RB, ASCC1, CNTF, E2F2, CYBA, PILRA, JMJD1C, SELENOH, PTGES3, PLG, RPRD1B, PRF1, NT5E, HUNK, ZNF467, ENG, HSPG2, TNFSF10, RDH8, NOXO1, CTSG, ZNF395, PLA2G2A, TNFSF12, ERVW-1, CDKN1A, ITGA4, F13A1, TAC1, BGN, KLF5, BACH1, OSCAR, ERBB2, GCLC, TFAP4, PFN1, E2F5, ZFP36, CD209, GAST, TMEM184A, EDNRA, USP13, PPARG, CCND1, VPS33B, HSF1, PLAAT4, MAFG, LIPE, POLR2A, PIKFYVE, NCOA2, FECH, KLB, CBFA2T3, ACOX1, EZH2, CD8B, IL6, STAT5B, KDM4C, HDAC6, PRKACA, HIPK2, ZFPM1, IRF7, F10, CCL21, OMG, IRAK1, ANTXR1, GNAQ, TGFA, TRPC1, TGIF1, SKP2, TSPYL2, TLR1, ENTPD1, TFRC, CLEC7A, DNAH8, ACKR2, PDZK1, MAP2K2, RAPSN, PTGIR, FOXO1, MMUT, USP18, ARHGDIB, CISH, BCL2L11, NF1, ALDH1A2, SLC1A2, TRIM25, IL22, NKX3-1, IRAK2, NOSTRIN, AIMP1, SOX2, CBX3, TNFAIP3, TNFAIP8, CLEC2A, FHL2, TSC22D1, ZNF382, THBS1, FCER1A, NFKBIE, CDC45, THBD, TRAF6, TBL1XR1, GDF9, IFNL3, PARG, S100A4, ACP1, MSC, TANK, GLRX, HIVEP2, VHL, CD3E, PLCG1, KDM6B, WFDC1, KISS1, NPSR1, TACR1, THRA, RPL21, MDM4, THBS4, CLPP, ZEB2, ANGPTL4, WNT1, PTH, DNASE2, KLF11, HRH3, IFNLR1, MPL, CABLES1, PCBP2, NOS1, SLC13A1, CSDE1, SYVN1, PARK7, IRF4, ADAM17, HSPB1, MC3R, IL22RA2, KDM1A, BAX, NFKB1, IFI16, SREBF1, DDIT3, ATP6AP2, CELA1, PLA2G2E, GPHB5, RACGAP1, NSMCE3, SMPD2, NDN, BDKRB2, ZBTB17, NBEAL2, NOS3, SMARCE1, IKBKB, NELFE, LYN, BCAS3, P2RY12, AOC3, GPHA2, SMAD2, CD24, KLF3, GRM5, DNMT1, RANBP9, STAP2, GSK3A, ATF2, TNFRSF11B, TRAF7, CLTC, SPRY2, VEGFA, ABCD2, TFF1, CDC42, WLS, IL17A, ULBP1, KDM3A, TRIM67, TCHH, IL36B, ERRFI1, B2M, NMB, ZBTB49, NTRK1, ABCB1, STAT4, ACE2, SMURF1, SOCS1, TASP1, FOXP3, SLC19A1, CSTB, TRIM37, PIM2, MYBPC1, MACROD1, RPSA, APP, HOXB13, PIK3R1, PDGFRA, NR4A2, UCP1, AGTRAP, C3AR1, CARD11, LRPAP1, CEBPB, DYSF, IKBKE, CD28, CREBZF, ITCH, ZMIZ1, TAX1BP3, USP36, PLK3, AIRE, NPPA, IFNA17, HIRA, GDF10, SOX6, SGPL1, PNN, SCML2, GH1, BMP2, NKIRAS1, KITLG, SS18, CLEC4G, TNF, VANGL1, MAP4, XPO1, NSA2, SYF2, SRSF3, GAB2, GPR132, MAP2K4, BCL6, HOXA9, SPZ1, RXRA, POLK, FGF1, BRAF, TSPO, SOD1, MTPN, MEOX2, FKBP5, MARCO, DOCK8, CLEC10A, MTBP, HBP1, MMP9, USP37, TAF6, EIF4EBP1, SMAD7, MAPK15, JAK1, IRF5, CSNK2B, LRP1, IL10, OSMR, TIPE2, LUM, WDTC1, GSK3B, DCSTAMP, BTRC, HNRNPK, BPIFA1, HSD11B1, HMGN1, RBBP7, INHA, JADE1, FAP, PI3, ESR2, MDK, ELOA, LAMP2, SFRP5, SLC15A4, ETV5, SGPP1, HMGB2, CLEC11A, KL, ZBTB5, TNRC6A, RIPK3, MYB, INS, MRGPRX2, KHSRP, SLC4A1, TCF4, PARP14, GMNN, MAPK10, TRAIP, TAP1, SLPI, PRC1, DVL1, DAGLA, TLR4, F2, TRIB2, CTF1, EIF2AK3, ING3, EGF, PRCC, EBI3, ITGA1, RNF126, ISCU, TNFSF9, FANCA, DNASE1L3, PML, STK40, EPHB1, EGLN1, IFNB1, UBE2V1, LILRB4, CDK5, IRF6, NUBP1, RNF20, DEPDC1, MVP, CREBBP, TRAF5, NRIP1, POLDIP3, TOP1, ATP8A2, CD4, MAPKAPK2, AHR, NRG2, PPARA, NFKBIB, ANKS1A, SIRT1, PRKDC, ITIH1, ANGPT2, RYR3, ITGB1, FCGR1A, MAS1, ZBTB7C, NEK2, TP53, SAMSN1, DCN, FCGR2B, MAP3K1, ID1, PGRMC1, UBE2E1, HGF, EXOSC10, PTX3, MECOM, GIP, ZBTB8A, DUOX2, CHRM2, IL17F, BCL2L1, FGF5, THEM4, IL6ST, KIT, FAS, MSR1, PLK1, HLA-G, DRD1, CD5, DNMT3A, PGR, CFLAR, LTF, RBCK1, SLC9A1, TERT, MKNK2, ETV3, UBE2I, IL23A, PRDX4, LONP1, NME2, EIF2AK2, SGPP2, XBP1, CRBN, OSTM1, TRIM50, HMGB1, CALCR, ETS1, KCNK9, RPS6KA4, TFEB, SIRPA, CORT, SETD7, MAP3K5, PDE3A, LGALS8, MMP1, TGM2, CCR2, GNA13, PIAS2, PTPN6, ING2, RUVBL2, MAVS, RAP1B, PRKCA, F7, LPIN1, CITED4, POSTN, MAP2K5, IL18, LRRK2, TRAF3IP2, GNA15, ATF1, NKX2-3, SART1, TRPV1, H4C2, S100A6, NLRP12, CXCL12, YY1, EGFL7, CASP4, XDH, MECP2, ZMIZ2, HSP90B1, IFNG, RELA, HLTF, TNFRSF4, PIAS1, MAT2A, IFNA7, IFNA6, NAB2, S100A9, CD244, MOGAT1, NR1H2, VANGL2, SMAD4, CNOT9, CD40LG, CDH5, ACVRL1, WNT5A, OXT, MAP3K3, HMGA1, RBL2, SLC25A13, USP22, H1-2, FZD9, IGFBP3, ARMC10, BCL2, PRLR, TAB1, OAZ1, ABCG1, CCR5, MEMO1, CYP7A1, KIFAP3, S1PR1, CIP2A, PCBP4, RICTOR, EGR2, AGER, PLCE1, FOXO3, WNT3A, GAS6, ITGA3, HRH1, AKIRIN2, FGF7, TRA, PLK2, ARNT, TNIP2, SIRT6, S1PR3, ACER3, GATA4, CD14, KDM5B, NRP1, XRCC2, MET, PDE3B, FN1, CCL3L3, ANXA2, CX3CL1, SKI, TGFBR1, RBL1, EBF4, HBB, GNB2, GLP1R, AVP, FGF6, IL10RB, F2R, NF2, MBTD1, GAPDH, KLF2, ROCK2, NLRC4, GTF2B, VAV1, SCGB1A1, TAF4B, SHC1, BRD2, IL1B, GDF15, PTGER4, EP300, CHRNA7, LPL, ATR, NOD2, TRIM8, NELFA, HNRNPU, CYP1B1, TRIM24, BECN1, TRIM5, ID3, TPPP2, EGR1, STAT6, MEF2D, BRCA2, GON4L, IFNA5, CD38, CRP, CCNI, AP1M1, LGALS1, APBB1, IL1RN, IL12A, WDR77, PRKCB, RPL22, ZNF385B, IL33, ACBD3, JUND, HNF4A, VSIR, ITGAX, LIN9, RNF216, DUSP5, NUMB, AGR2, ADAMTS12, TNNI3, OGA, CNR2, HDAC4, GABPA, RING1, SOD2, LGALS3, FGFR1, FZR1, GIPR, FFAR3, TIFA, TNFRSF8, TRNAU1AP, EPAS1, CDT1, ANG, ITGB2, PIM1, ETS2, WT1, PDE5A, PARP1, CDK4, PF4, JUN, KAT2B, FGF4, TYK2, REG3A, PADI4, HUWE1, GATA3, IL17B, PURA, SELP, COP1, MMP8, CREM, MMP13, PTGFR, CDH1, IKZF3, SPINT2, CALR, CD200R1, SENP5, POPDC2, DLAT, RCAN1, UXT, IFNA14, PTPRE, BMPR1B, SHOX, SP2, SMAD6, NEDD4, SHARPIN, LY96, MAPK8IP2, S100A11, CPB1, PLRG1, PLA2G6, CNBP, MITF, RORA, RNASEL, PLD2, BIRC3, C3, FLI1, MXI1, DBF4B, PEX2, XPA, CD160, MAPK7, PTPN22, RXRB, JAG1, SP110, PRKAR2B, ING5, CHFR, SMAD3, ARHGEF17, GATA1, KLF10, HIC1, LMO4, CUL4B, RGS1, CNR1, TNFRSF12A, INSR, DPH5, CCNE1, PTEN, ZFAT, TRIM21, CCN1, ODC1, GATA2, KCNE3, PUF60, KLHL21, NOX4, CCN5, B4GALT1, TRRAP, MYOD1, NFATC1, SCD, CLIC4, PCDH11Y, RAC1, MRGPRX1, AMH, HPGD, IL2RA, STRAP, WDR82, GPR68, MAX, HMOX1, GATAD2B, PRKG1, IL24, GNA14, CCL3, RAMP3, NGF, PARP9, LPAR1, TNFRSF1B, CLCF1, CBL, ABCB6, MOG, CUBN, MST1R, PRKAA1, MTOR, CCL19, HOXD3, NR3C1, RHOC, SMO, CYLD, ZNF224
